Paper: PMC7112338
Source: Rummagene, which extracts columns of genes from supplementary tables. Genes are given as human symbols even where the study used another organism, and not in the table's order.

Column: mmc2.xlsx-C15_vs_non_inf_4dpi-Unnamed_1
Caption: Table E2
Genes (95): IFITM3, XDH, HERC6, PROS1, HLA-B, ADRB2, HLA-E, SH3TC2, SAA1, OAS2, ELAPOR1, GCNT3, MTURN, BTN3A3, S100P, C1R, SERPINA3, C1S, NAMPT, SLC39A8, XBP1, CEACAM6, ISG15, KYNU, GPRC5A, PTPRH, MYEOV, PGCKA1, IFI44, PZP, EPSTI1, STOML3, ALDH3A1, OAS3, DNAL1, IFI6, ALPL, TAP1, SDR16C5, B2M, BTN3A2, DYNC2H1, CDHR3, MMP28, LCN2, NCK1, MAP6, IFIT1, HLA-C, HK2, DNAH10, TRIM31, IFITM1, IRAK3, IGFBP3, PSTPIP2, EPHX1, SAA2, CD68, FGFBP1, RAB3B, BST2, TCIM, CXCL6, CHST4, SLPI, IFI27, CMTM4, PI3, STOM, OAS1, DNAH3, CXCL5, MX1, HLA-A, IFI30, NCOA7, BIRC3, CFB, SACK1A, BTN3A1, MDK, ZG16B, PDZK1IP1, TNFAIP2, CHST9, CDH3, ABHD2, CEACAM5, XAF1, COL21A1, HLA-F, PLAAT2, SERPINB7, IFI44L

Column: mmc2.xlsx-B48_vs_non_inf_4dpi-Unnamed_1
Caption: Table E2
Genes (96): SP140L, RSAD2, RASGRP3, OAS3, TRIM38, SLC25A28, OAS1, DHX58, IFITM2, SHISA5, PARP14, KRT15, SAMD9L, MX2, HERC6, IFITM1, RABGAP1L, CMTR1, DTX3L, RIGI, TYMP, SCO2, PATL2, IFIT3, SP100, CMPK2, TNFRSF10D, USP18, XRN1, GMPR, IFI44L, SPATS2L, IFI27, EIF2AK2, CMYA5, LAP3, ADAR, ZCCHC2, PARP9, EPSTI1, LAMP3, UBE2L6, IFI44, SLC15A3, THEMIS2, OAS2, CLEC7A, TRIM5, BST2, SMCHD1, IFIT1, IRF9, EHD4, PARP12, NLRC5, TRIM25, IFITM3, XAF1, PSME2, BTN3A1, HERC5, MYD88, SHFL, PLSCR1, TENT5A, GTPBP2, IFI6, NFKBIZ, SP110, IFIH1, TDRD7, LY6E, HELZ2, STAT1, IFIT5, IRF7, PNPT1, IFI35, N4BP1, DDX60, STAT2, PPM1K, HSH2D, UBA7, TRIM14, BCL2L14, ISG15, CNP, DDX60L, RTP4, TRIM22, SAMD9, TRIM21, PIK3AP1, TOR1B, MX1

Column: mmc2.xlsx-C15_vs_non_inf_16dpi-Unnamed_1
Caption: Table E2
Genes (99): MX2, AHNAK2, CD74, IFIT1, HLA-A, VCAN, MMP12, LGALS3BP, HLA-DRA, IFIT2, IFI6, LY6E, HPGD, IFITM3, RIPOR3, OAS1, DUOX2, CALD1, CRIP1, HERC6, FGFR3, ECT2L, HLA-DOA, MMP1, C3, VIM, NCF2, HLA-DRB1, RIGI, IP6K3, LCN2, PARP14, BIRC3, CYP2F1, MAN1C1, SERPINE1, MMP7, HLA-DRB5, HLA-B, IFI44L, STAT1, PPP1R16B, DDX60, SLC26A2, HLA-F, TPM1, SERPINE2, BPIFA1, HLA-DQA1, CFB, CTNNB1, STEAP3, OASL, GLS, MX1, IGFBP3, BST2, OAS2, IFIT3, MATN2, PZP, SAMD9L, GGT7, OAS3, TGFBI, TRIM22, FBP1, TPCN1, ISG15, RSAD2, LAMC2, NPNT, HLA-DPB1, HLA-DPA1, VMO1, ATP12A, CD24, B2M, PIGR, FCGBP, IFITM1, KRT4, PLEKHH1, TNS3, IFI27, SPON2, IFIH1, CMPK2, IFI44, COL9A2, THBS1, EPSTI1, TAP1, TMEM45B, HLA-C, TFRC, LAP3, WNT4, XAF1

Column: mmc2.xlsx-B48_vs_non_inf_16dpi-Unnamed_1
Caption: Table E2
Genes (84): CYP2B6, LAMB3, HSH2D, XAF1, PALLD, BEST4, IFITM3, CROCC, PARP14, SERPINB3, IFI6, MAPK8IP3, TXN, ZNF609, CRLF1, SEMA3C, EPSTI1, GGT7, USP18, ISG15, ANXA5, GIPR, FTH1, IFITM1, OASL, TFRC, IFI27, IFI44L, OAS3, COL1A2, CYP2A13, DDX60L, IFI44, SON, VWA3A, HSPA8, STAT1, RSAD2, DDX60, SAMD9L, FAM227A, TAGLN, CMPK2, OAS2, FLNA, PPM1K, PARP9, TBC1D8, MX2, RIGI, IFIH1, CDHR3, LAMC2, LAP3, SPON2, AHNAK2, MX1, HLA-A, STAT2, CFAP157, HLA-B, RP1, TRANK1, TNFRSF10D, LY6E, IFIT1, PIGR, C3, STK36, BCAM, IFIT2, IFIT5, IFIT3, CYP2F1, APOL1, ACTN1, VIM, HERC5, OAS1, HERC6, PLAU, CD109, BST2, IRF9
